Paper: PMC5820191
Source: Rummagene, which extracts columns of genes from supplementary tables. Genes are given as human symbols even where the study used another organism, and not in the table's order.

Column: v1.xml-Table_2-Gene
Genes (10): ABCA1 ARMS2 C2 C3 CFB CFH CFI LIPC LPL TIMP3
